Gene lists read by software from the paper's tables and supplementary files (Rummagene). Names were converted to human gene symbols, whatever the organism studied; row order is not kept.

Genes (1434): AAK1, AARD, AARS2, AATF, ABCA3, ABCB9, ABCC4, ABCC5, ABCF1, ABTB2, ACAT2, ACBD3, ACE2, ACO1, ACOX3, ACRV1, ACTN1, ACTN2, ACTN4, ADAM11, ADAMTS10, ADAMTS15, ADCY3, ADCY9, ADD3, ADGRA2, AFF1, AGAP1, AGAP2, AGO1, AGO2, AGPAT1, AGRN, AHCYL2, AHRR, AIFM2, AKAP11, ALCAM, ALDH16A1, ALG6, AMBRA1, AMOTL1, ANGEL1, ANK2, ANK3, ANKAR, ANKFY1, ANKRA2, ANKRD18B, ANKRD20A1, ANKRD33B, ANKRD9, ANKS1A, ANP32E, ANTXR1, AOC3, AP1B1, AP2A2, APH1B, API5, AR, ARFGEF3, ARHGAP21, ARHGAP39, ARHGEF1, ARHGEF10, ARHGEF17, ARHGEF18, ARHGEF7, ARHGEF9, ARID1B, ARID4A, ARIH2, ARL14, ARL4A, ARL6, ARRB1, ASAP1, ASH1L, ASMTL, ASXL1, ASXL2, ATAD2B, ATF7IP, ATF7IP2, ATG4B, ATG7, ATMIN, ATP11A, ATP6V0A2, ATP8B2, ATXN1, ATXN7L1, AUTS2, AVIL, AXIN2, B4GALNT3, BACE1, BACH2, BAIAP2L1, BASP1, BCAR3, BCL3, BCL6, BCL7A, BCL9, BCOR, BCORL1, BFAR, BHLHE41, BICC1, BICD2, BIRC3, BIVM, BLTP1, BMP2, BPGM, BPHL, BPTF, BRCC3, BRD1, BRD10, BRD2, BRD4, BRF1, BRSK1, BRSK2, BRWD1, BSG, BTG1, BTN2A1, C15orf40, C2CD4A, C2CD4C, C2orf81, C6orf141, C6orf62, C8orf58, CABIN1, CACFD1, CACNA1C, CACNA1H, CACNA2D2, CACNB2, CACNG8, CACTIN, CAMK2D, CAMTA1, CAMTA2, CAPN10, CARMIL1, CARNMT1, CASP8AP2, CASTOR2, CATSPER2, CAV1, CBFA2T3, CBX8, CC2D1B, CCAR2, CCDC136, CCDC25, CCDC34, CCDC51, CCDC71, CCDC82, CCDC85C, CCDC9, CCHCR1, CCL5, CD55, CD59, CD70, CD83, CDC42BPB, CDC5L, CDCA8, CDH4, CDH7, CDK13, CDKAL1, CDKN3, CEBPD, CECR2, CELF2, CELSR1, CELSR3, CEMIP2, CENPF, CENPL, CEP128, CEP152, CEP164, CEP250, CEP295, CEP350, CEP55, CEP72, CERK, CFAP20DC, CGB7, CGN, CGREF1, CHAMP1, CHD3, CHD7, CHD8, CHFR, CHMP3, CHRFAM7A, CHRM3, CHST1, CHST12, CHST2, CHTF8, CIC, CILK1, CIT, CLASRP, CLDN18, CLEC16A, CLEC4F, CLIP2, CLMN, CLN3, CLPB, CLPTM1L, CLU, CMAS, CNOT1, CNOT4, CNOT6, CNRIP1, COG8, COL18A1, COL24A1, COL27A1, COL4A1, COL4A2, COL4A6, COL5A1, COPG1, COQ8A, COQ8B, CORO1C, CORO2A, CPD, CRAMP1, CRCP, CREB5, CREBZF, CRIM1, CRISPLD1, CRLF1, CRTC2, CSAG1, CSAG2, CSAG3, CSNK2A1, CSTF2, CTBP1, CTBP2, CTDSP2, CTTN, CUL3, CWC25, CXCR4, CYB561, CYFIP2, CYP1A1, CYP1B1, CYP2S1, CYP4V2, CYTH1, DAAM2, DACH1, DAGLA, DAPK1, DAPK3, DBF4B, DBNL, DCAF7, DCDC2B, DCHS1, DCLK2, DCLRE1C, DCP1B, DCUN1D1, DCUN1D2, DDR2, DDX18, DDX19B, DDX23, DDX24, DDX27, DDX31, DDX54, DEDD2, DFFB, DHCR7, DHX35, DHX36, DHX38, DIDO1, DIP2B, DIP2C, DISP1, DIXDC1, DLG1, DLGAP4, DLK2, DLL1, DNAAF5, DNAH1, DNAH17, DNAJB1, DNAJC16, DNAJC21, DNAJC3, DNAJC7, DNHD1, DNMBP, DNMT1, DNMT3A, DOCK1, DOCK4, DOCK5, DOCK6, DOHH, DOLK, DOT1L, DPY19L1, DRC4, DROSHA, DTX2, DUSP7, DVL3, DYRK1B, DYRK4, DZIP3, E2F2, EDF1, EDRF1, EEA1, EEF1AKMT2, EEF1AKMT3, EEF2K, EEIG1, EFCAB14, EFHC1, EHBP1, EID3, EIF1AD, EIF3A, EIF3L, EIF4E2, EIF5B, EIPR1, ELFN2, ELK1, EMC1, EML1, EMX2, ENSA, ENTPD5, EOLA1, EP300, EP400, EPB41L1, EPB41L3, EPC2, EPG5, ERAP2, ERBB2, ERC1, ERC2, ERCC4, ERFE, ERMARD, ERO1A, ESRRB, ESS2, ETS2, EVA1C, EVL, EWSR1, EXO5, FADD, FAIM, FAM120B, FAM168A, FAM174B, FAM186B, FAM193A, FAM204A, FAM222B, FAM227A, FAM43A, FANCC, FANCE, FARP1, FAT4, FBLN1, FBN2, FBXL17, FBXL18, FBXL3, FBXL4, FBXO10, FBXO24, FBXO32, FBXO46, FBXW8, FCHSD1, FDFT1, FGF9, FGFR2, FHDC1, FLNB, FLRT3, FMNL2, FNBP1, FNDC3A, FOXJ2, FOXJ3, FOXP1, FRMD1, FRMD4A, FRMD6, FRMPD1, FSAF1, FUBP3, FUT1, FUT2, FUT3, FYCO1, FZD6, G0S2, GAB1, GABRQ, GAL3ST4, GALNT5, GAREM1, GAREM2, GARRE1, GART, GAS2L1, GATA3, GATA6, GATAD2A, GBA1, GBE1, GBF1, GDPD5, GDPGP1, GGCT, GGH, GHDC, GHRL, GID8, GIGYF2, GINS1, GLI3, GLI4, GLIS2, GLT8D2, GMEB1, GMEB2, GNA12, GNL2, GNS, GOLGA5, GOLGA6L10, GOLIM4, GON4L, GORASP2, GPANK1, GPATCH2, GPR135, GPR137, GPR161, GPR50, GPR63, GPR75, GPRASP2, GRAMD4, GRID2, GSDMB, GSE1, GSPT2, GTF2A1, GTF2H4, GTF3C5, GTF3C6, GTPBP6, H1-0, H3C6, HAUS3, HAUS5, HBS1L, HDAC5, HDAC6, HDAC8, HDDC3, HDGFL2, HDLBP, HERC1, HERC2, HERC6, HEXD, HGS, HINT3, HIP1, HIPK2, HIPK3, HIRA, HIVEP1, HLA-DQB1, HLA-E, HLCS, HM13, HNRNPLL, HNRNPM, HNRNPUL1, HNRNPUL2, HOXA13, HROB, HSPA2, HTRA1, HUNK, IER3, IFFO2, IFI44, IFIH1, IFIT1, IFIT2, IFITM2, IFNB1, IFT140, IFT54, IGF2BP2, IGFN1, IGSF9B, IKZF3, IL17RA, IL7, ILF3, ILRUN, ING5, INHBA, INKA2, INO80E, INTS7, IP6K1, IP6K2, IQCE, IRAK2, IRGQ, IRX3, ISG20, ISM2, ISY1, ITGB5, ITPR2, ITPR3, ITPRIPL1, IWS1, JADE2, JAK1, JARID2, KANSL1, KAT2B, KAT6B, KAT7, KATNB1, KATNBL1, KCNAB3, KCNJ2, KCNV1, KCTD20, KCTD21, KDM6B, KHDC4, KHK, KIAA0040, KIAA0232, KIAA0513, KIF21B, KIF25, KIF5C, KIFC1, KLHL18, KLHL20, KLHL23, KLHL29, KMT2A, KMT2B, KMT2C, KNDC1, KNOP1, KRABD3, KRT8, LAMA3, LAMP1, LARGE1, LARP1, LARP1B, LASP1, LAT2, LAYN, LBHD1, LCMT2, LDAH, LDLR, LEPROTL1, LGALS2, LIF, LIG1, LINS1, LMF1, LMO7, LONRF3, LOXL2, LPAR6, LPCAT1, LPIN1, LRFN5, LRG1, LRIG1, LRP1, LRP5, LRR1, LRRC58, LRRC70, LTBP3, LUC7L3, LUZP1, LYAR, LZTS1, MACF1, MACO1, MAGEA2, MAGEA2B, MAGEA3, MAGI1, MAML1, MAML2, MAMLD1, MAN2B2, MAP1S, MAP3K8, MAP3K9, MAP4, MAP4K4, MAP7, MAP7D1, MAPK8IP2, MAPKAPK5, MAPKBP1, MARK4, MAST3, MBD1, MBNL2, MBTPS1, MCIDAS, MCM10, MCM9, MCOLN3, MDGA2, MEAK7, MED10, MED12L, MED13, MED13L, MED18, MED24, MEGF6, MEGF8, MEIS1, MEIS2, MERTK, METTL21A, METTL22, METTL2B, MFAP1, MGARP, MGAT3, MICAL3, MICU1, MIEF1, MIER2, MKI67, MLANA, MLLT3, MLLT6, MLXIPL, MMP15, MMP16, MN1, MOB3A, MON1B, MORN1, MOSMO, MPHOSPH8, MPLKIP, MPRIP, MPZL3, MRGBP, MRPL23, MRTFA, MSI1, MSN, MSS51, MSX1, MTCH2, MTCL1, MTCL2, MTHFSD, MTOR, MTRES1, MVB12B, MVP, MXRA7, MYB, MYBL2, MYDGF, MYH10, MYLIP, MYO18A, MYT1, N4BP1, N4BP2L1, NAA30, NACAD, NAGA, NAT10, NBEAL1, NBPF10, NBPF14, NBPF15, NBPF19, NBPF20, NBPF26, NBPF9, NCAM1, NCAPD2, NCBP2, NCOA1, NCOA5, NCOR2, NCS1, NDST1, NDST2, NDUFA1, NDUFS2, NECTIN1, NEDD4, NEDD4L, NEDD9, NEFL, NEU1, NF2, NFATC1, NFIC, NFIX, NFKBIL1, NFRKB, NFYA, NHERF1, NHSL1, NID1, NIN, NINL, NIPA1, NIPBL, NKD1, NLRP14, NME6, NMT1, NOG, NOMO3, NOTCH3, NOXA1, NPC1, NPIPB12, NPIPB8, NPTX2, NR2C1, NR4A2, NRDC, NRDE2, NSD2, NSDHL, NSMF, NT5DC2, NT5DC4, NTMT1, NUAK2, NUDCD3, NUDT3, NUP210, NUTM2A, NUTM2B, NUTM2F, NUTM2G, OASL, OBSCN, OBSL1, ODF2, OGFOD3, OLFML2B, OPA1, OPRD1, ORAI2, ORC1, ORC6, OSBPL2, OSR2, OTUD7B, P3H3, PABIR2, PACS2, PACSIN2, PAFAH1B1, PALM3, PAQR9, PARD3, PARP11, PARP6, PAX6, PCF11, PCGF3, PCNT, PCNX2, PCOLCE, PCSK6, PCYT1B, PDE4D, PDE4DIP, PDE8A, PDF, PDS5A, PDSS1, PDSS2, PDXK, PER2, PERP, PEX12, PFKFB4, PFKL, PFKP, PGBD1, PGD, PHAF1, PHC1, PHC3, PHF12, PHF21A, PHKA1, PHLDB2, PHLDB3, PHRF1, PIK3AP1, PIK3C2B, PIK3R1, PIK3R2, PIP4K2B, PIP4K2C, PIP5KL1, PISD, PLCB3, PLD1, PLD2, PLEKHA5, PLEKHG4, PLEKHM1, PLEKHM3, PLIN3, PLIN4, PLK1, PLP2, PLPP3, PLPP7, PMM2, POGLUT3, POLA2, POLG2, POLH, POLR1G, POLR2J2, POLR3D, POLR3E, POM121, POP1, POPDC3, PPARD, PPARGC1B, PPFIA3, PPIL2, PPL, PPM1K, PPP1R10, PPP1R11, PPP1R13B, PPP1R15B, PPP1R3B, PPP1R7, PPP6R2, PRAG1, PRDM11, PRDM16, PRDM8, PRICKLE2, PRKACA, PRKCA, PRKX, PRMT2, PROSER3, PRPF3, PRPF4, PRPF6, PRRC2B, PRRC2C, PRSS12, PRXL2A, PSIP1, PSPC1, PTGS2, PTK2, PTPDC1, PTPN2, PTPN3, PTPRCAP, PTPRF, PTX3, QKI, QRICH2, RAB15, RAB8A, RABL6, RAD50, RAD51B, RAD51D, RAD54L2, RADIL, RAE1, RAI14, RALGAPA2, RANBP10, RANBP2, RANBP3, RANGAP1, RAP1GAP2, RAP1GDS1, RAPGEF1, RAPGEF6, RASEF, RASGRF2, RASL11B, RASSF3, RBBP5, RBBP6, RBCK1, RBFOX3, RBM15, RBM25, RBM26, RBM28, RBM45, RBM6, RC3H1, RCAN1, RCBTB1, RCN3, RECQL5, RELB, RESF1, REXO4, RFWD3, RFX2, RGPD2, RGPD4, RGS12, RGS14, RGS3, RIBC2, RIGI, RILPL1, RILPL2, RIMBP3, RIMBP3B, RIMBP3C, RIMKLA, RIN2, RNF103, RNF128, RNF14, RNF166, RNF168, RNF187, RNF213, RNF25, RORA, RPIA, RPL31, RPP25L, RPS10-NUDT3, RPS24, RPTOR, RPUSD2, RSPH9, RSPRY1, RTN4R, RTN4RL2, RUBCN, RUNX1, RUNX1T1, SACM1L, SAE1, SAFB, SAFB2, SAMD5, SAMD9, SAP130, SAR1B, SARM1, SAXO6, SCAF11, SCAF4, SCAMP1, SCAP, SCMH1, SCN4A, SCN5A, SCO1, SCYL3, SDC4, SDCCAG8, SDF2, SDK2, SEC13, SEC22C, SEMA3C, SEMA3G, SEMA6B, SERTM1, SETD1B, SETDB1, SF3B2, SFSWAP, SFT2D3, SGO1, SGPP2, SGTA, SH2B1, SH2D2A, SH3BP5, SH3PXD2A, SH3PXD2B, SH3RF1, SHANK1, SIK3, SIM2, SIN3A, SIPA1, SIPA1L2, SIPA1L3, SIX1, SLAIN2, SLC16A10, SLC16A11, SLC16A13, SLC16A14, SLC16A4, SLC1A3, SLC22A4, SLC25A22, SLC25A36, SLC25A44, SLC2A12, SLC2A14, SLC2A3, SLC34A3, SLC35C1, SLC35H1, SLC38A12, SLC39A9, SLC49A4, SLC4A2, SLC5A4, SLC67A2, SLC68A1, SLC6A6, SLC7A5, SLC7A8, SLC8A1, SLC9A6, SLC9B2, SLITRK2, SLK, SLTM, SMAD3, SMAD5, SMARCA4, SMARCC1, SMARCC2, SMARCD2, SMC1A, SMC6, SMG6, SMIM10L2B, SMO, SNED1, SNRNP70, SNX15, SNX8, SOCS7, SON, SORT1, SOS1, SOX7, SPATA13, SPDYE16, SPIN1, SPINDOC, SPPL3, SPRTN, SPTBN2, SPTLC1, SRC, SREK1, SRF, SRP19, SRRM1, SS18L1, SSBP3, SSTR2, ST3GAL3, STARD13, STK17B, STRN3, STRN4, STX6, STXBP1, SUDS3, SUGCT, SUGP1, SULF1, SULF2, SUPT16H, SUPT7L, SURF2, SURF4, SVIL, SWI5, SYNE2, SYT2, SYT7, SZRD1, TACC2, TACO1, TADA2B, TAF1, TAF2, TAF4, TAOK2, TAS2R20, TBC1D13, TBC1D2, TBC1D9B, TBCD, TBCK, TBL1X, TBX3, TCAF2, TCEAL4, TCEAL9, TCEANC2, TCERG1, TCF20, TCF7L2, TCIM, TCP11L2, TDP1, TEAD1, TEAD3, TEAD4, TECPR2, TEDC1, TENT4B, TFB2M, TFPT, TGFB1, TGIF1, TGOLN2, TGS1, THAP12, THAP4, THAP6, THOP1, THRAP3, TIAM1, TIMM29, TIMMDC1, TINCR, TIPARP, TIPIN, TJP1, TJP2, TLCD5, TLE1, TLE3, TM9SF4, TMED3, TMED8, TMEM120B, TMEM127, TMEM128, TMEM131L, TMEM168, TMEM169, TMEM178B, TMEM223, TMEM51, TMEM52, TMLHE, TMSB4X, TNC, TNF, TNFAIP3, TNFRSF11A, TNFRSF9, TNFSF9, TNIK, TNIP1, TNPO3, TNRC6B, TNS1, TOB2, TOP2A, TOP3A, TOP6BL, TOPBP1, TP73, TPCN1, TPD52L2, TPM4, TPR, TPRG1L, TPX2, TRAF1, TRAF3, TRAK1, TRAK2, TRAM2, TRHDE, TRIM32, TRIM56, TRIM66, TRIM7, TRIO, TRMT5, TRNP1, TRPC4, TRRAP, TSC1, TSC2, TSC22D3, TSEN2, TST, TTBK2, TTC12, TTC38, TTC39C, TTC7A, TTC7B, TTC9, TTC9C, TTI1, TTLL7, TTN, TTPAL, TTYH3, TUBA4A, TULP4, TXN2, TXNDC12, TXNRD3, UBE2D4, UBE2J1, UBE2R2, UBE2W, UBIAD1, UBLCP1, UBN1, UCP3, UEVLD, UHRF2, ULBP3, UNC13B, UPF2, URB1, UROS, USH1G, USP22, USP36, USP42, USP45, USP49, UTP25, UTRN, UXS1, VANGL1, VAPB, VASH1, VCAM1, VGLL4, VPS13A, VPS53, VPS72, WAC, WASL, WDR33, WFS1, WHAMM, WIZ, WNK1, WNT5A, WRN, WTAP, WWP1, WWP2, XPA, XPC, XYLT1, XYLT2, YBEY, YBX1, YEATS4, YJU2, YPEL3, YRDC, YTHDC1, ZBTB20, ZBTB21, ZBTB24, ZBTB37, ZBTB38, ZBTB45, ZBTB9, ZC3H12A, ZC3H13, ZC3H18, ZC3H4, ZC3H7B, ZC3HAV1, ZC3HAV1L, ZC3HC1, ZDHHC5, ZDHHC7, ZEB1, ZFHX2, ZFHX4, ZFP36, ZFYVE26, ZHX1-C8orf76, ZIC3, ZKSCAN4, ZMYM5, ZMYND8, ZNF114, ZNF155, ZNF160, ZNF165, ZNF20, ZNF200, ZNF223, ZNF225, ZNF233, ZNF236, ZNF239, ZNF250, ZNF287, ZNF30, ZNF319, ZNF345, ZNF367, ZNF385A, ZNF398, ZNF449, ZNF462, ZNF471, ZNF488, ZNF500, ZNF536, ZNF572, ZNF576, ZNF577, ZNF580, ZNF582, ZNF592, ZNF598, ZNF608, ZNF613, ZNF616, ZNF638, ZNF653, ZNF664, ZNF669, ZNF672, ZNF687, ZNF697, ZNF70, ZNF701, ZNF711, ZNF714, ZNF771, ZNF773, ZNF784, ZNF79, ZNF813, ZNF821, ZNF827, ZNF862, ZNF879, ZNFX1, ZNRF1, ZSCAN2, ZSCAN22, ZSCAN30, ZSCAN32, ZSWIM3, ZSWIM8, ZZEF1
Column: KGMI_A_2599543_SM2374.xlsx-Table_S3-Unnamed_1

Genes (551): AANAT, ACE2, ACSBG1, ADAM28, ADAM8, ADAMTS8, ADGRG4, ADM, ADRB1, ALDH3B2, ALDOA, ALOX12, ALPK2, AMZ1, ANKHD1-EIF4EBP3, ANKLE1, ANKRD20A1, ANKRD35, ANKRD37, ANO2, ANO9, ANPEP, APOL1, APOL6, AREG, ARL14, ARL17B, ARL4D, ARMC12, ARMC7, ASB9, ASCL5, ASNS, ATOH1, AXDND1, B2M, B3GNT8, BCO1, BHLHE40, BIRC3, BMX, BNIP5, BNIPL, BRD2, BST2, BTBD7, C10orf143, C10orf71, C17orf107, C2CD4A, C4B, C4orf54, C9orf43, CA3, CACNA1E, CACNG3, CALCB, CALCR, CALHM4, CARS1, CC2D2B, CCBE1, CCDC102B, CCDC154, CCL2, CCL20, CCL5, CCL7, CCN2, CCN3, CD163L1, CD37, CD7, CD70, CDC42EP2, CDH13, CDH4, CDKN1C, CDYL2, CFAP58, CFP, CGA, CHODL, CHRNA10, CHST13, CHST2, CIROZ, CLCN1, CLDN14, CLDN9, CLEC12B, CLEC1A, CLEC2B, CLEC4C, CMPK2, CNGB3, CNTF, COL10A1, COL11A1, COL22A1, CP, CPA4, CR1, CRYBB2, CSAG1, CSAG2, CSAG3, CSKMT, CTSS, CUL4B, CXCL10, CXCL11, CXCL8, CXCR4, CYP2F1, CYP7A1, CYSLTR1, CYSRT1, DCDC2C, DDIT3, DDIT4, DDO, DDX28, DDX47, DDX60, DGCR8, DHX58, DLX3, DMRTA1, DNAH8, DNAI1, DNAI7, DNAJB1, DNER, DOCK10, DOLK, DPEP2, DPY19L2, DUSP1, EBI3, EGFL6, EGR1, EID3, ELF3, ELMO3, ENKUR, ENTHD1, EOLA1, EPHA10, EPX, ERAP2, ERICH3, ETV4, EVI2B, EXO5, EXTL1, FABP7, FADD, FAM107A, FAM151A, FAM186B, FAM78B, FAT2, FBXW10, FCRL3, FDXACB1, FGF21, FICD, FIGNL2, FLG, FLRT3, FMO3, FMOD, FOXB2, FOXE3, FOXH1, FRMD1, FRMPD4, FRZB, FUT1, FUT3, G0S2, GABRQ, GABRR3, GALNT9, GBP1, GBP4, GBP5, GFRA2, GNB3, GOLGA7B, GPBAR1, GPER1, GPNMB, GPR12, GPR132, GPR3, GPR50, GPR52, GPR75, GPRC5D, GSC2, H1-0, H1-2, H1-3, H1-4, H2AC11, H2AC13, H2AC25, H2AC6, H2AP, H2BC11, H2BC12, H2BC17, H2BC18, H2BC21, H2BC26, H2BC4, H2BC5, H2BC6, H2BC7, H3C1, H3C10, H3C14, H4C12, H4C14, H4C15, H4C5, H4C9, HEPH, HERC5, HERPUD1, HESX1, HILPDA, HLA-DQA1, HOXD1, HPS6, HSH2D, HSPA2, HSPA5, HSPB9, ICAM1, IER3, IFI44, IFI44L, IFI6, IFIH1, IFIT1, IFIT1B, IFIT2, IFIT3, IFITM3, IFNB1, IFNL1, IFNL2, IFNL3, IGF2, IKZF1, IKZF3, IL15, IL32, IL33, IL34, IL36G, IL5, IL7R, INHBA, INKA1, INTS5, IQANK1, IQSEC3, IRAG2, ISG15, ISG20, ITGAM, JAM2, JUNB, KCNAB1, KCNK7, KCNK9, KCNV1, KIF25, KLB, KLF4, KLF6, KLHL6, KRT17, KRT80, LAMB3, LAMP5, LASP1NB, LAT, LCMT2, LCP1, LEFTY1, LEKR1, LFNG, LGALS2, LGR6, LHFPL1, LIF, LMNTD2, LRFN5, LRG1, LRMDA, LRRC70, LRRD1, LSP1, LUZP4, LYG2, LZTS1, M1AP, MADCAM1, MAGEA12, MAGEA2B, MAGEA3, MAGEL2, MAP1LC3C, MAP3K8, MARCOL, MATR3, MED18, MEIOB, MINDY4, MOV10L1, MROH6, MSRA, MT2A, MTCL3, MTHFS, MTNR1A, MX1, MX2, MYBPHL, MYCBPAP, MYLK2, NAT1, NCOA5, NDE1, NDUFA7, NECAB1, NECTIN1, NEURL3, NFAM1, NFKB2, NFKBIA, NIPAL4, NKAIN4, NMI, NNMT, NOL4, NPIPA9, NPY5R, NR5A1, NT5E, NTN3, NTRK3, NUAK2, NUTM1, NUTM2A, NWD2, OAS1, OAS2, OAS3, OASL, OLFML3, ONECUT3, OR51E2, OR8A1, OTUD1, PAK5, PARP10, PARP9, PATL2, PCSK2, PDE4C, PDE8B, PEX39, PGBD2, PI3, PIEZO2, PIK3R6, PLA2G4C, PLAAT4, PLCB2, PLEK, PLEKHG6, PLP2, PLXDC1, PLXNB3, PMAIP1, POF1B, PPDPFL, PPP1R15A, PPP1R15B, PPP1R1C, PSD2, PTCHD1, PTGER4, PTGS2, PTPRR, PTX3, PYGM, RAD51, RAD9B, RASGRF1, RASL11B, RBM12, RELB, RFX6, RGPD5, RHEBL1, RIGI, RIMBP3, RIMKLA, RND1, RNF17, RP1, RPRM, RSAD2, RXRG, S100A14, SAA2, SACK1H, SAMD9L, SCNN1A, SCRIB, SCX, SDC4, SELE, SGK1, SGPP2, SHC3, SHISA2, SHROOM2, SIK1, SKAP1, SLC16A12, SLC25A18, SLC25A34, SLC26A8, SLC28A3, SLC2A14, SLC2A3, SLC32A1, SLC35F3, SLITRK2, SMG8, SMIM10L2B, SMIM5, SMOC2, SNN, SNX15, SP100, SP110, SPAG17, SPATA4, SPINK7, SPMAP2, SPMAP2L, SPMIP1, SPRN, SSTR2, ST18, ST8SIA2, STAB2, STAR, STC1, STEAP1B, STK32A, STKLD1, SYN1, SYNPO2, SYT14, TAL2, TAPBPL, TBC1D3D, TCAP, TCEAL7, TCIM, TDRD9, TEX36, TEX46, TFPI2, TFPT, TGM1, TLCD4-RWDD3, TLR3, TLR7, TMEM114, TMEM150B, TMEM178B, TMEM240, TMEM45A, TMEM52B, TMEM86B, TMIGD2, TMSB15C, TNC, TNFAIP3, TNFRSF10D, TNFRSF9, TNFSF15, TNFSF9, TOR4A, TP53TG3D, TP63, TRAF1, TRANK1, TREH, TRIM58, TRIM67, TRIML2, TRPC5OS, TRPM3, TSACC, TSC22D3, TSPAN19, TSPYL6, TTC16, TTC6, TTC9B, TTPA, UBE2L5, UCP3, UFSP1, UGT3A1, UNC13D, VCAM1, VGF, VNN1, VNN2, VPS18, WNT10A, WTAP, XAF1, ZC3H11D, ZFP36, ZIC1, ZIK1, ZNF155, ZNF20, ZNF347, ZNF365, ZNF385C, ZNF442, ZNF559-ZNF177, ZNF79, ZNF804B, ZPLD1, ZSCAN32
Column: KGMI_A_2599543_SM2374.xlsx-Table_S4-Table_S4_Detailed_information_of_mRNA_enrichment_according_to_mRNA-seq_analysis

Genes (548): AANAT, ACE2, ACSBG1, ADAM28, ADAM8, ADAMTS8, ADGRG4, ADM, ADRB1, ALDH3B2, ALDOA, ALOX12, ALPK2, AMZ1, ANKHD1-EIF4EBP3, ANKLE1, ANKRD20A1, ANKRD35, ANKRD37, ANO2, ANO9, ANPEP, APOL1, APOL6, AREG, ARL14, ARL17B, ARL4D, ARMC12, ARMC7, ASB9, ASCL5, ASNS, ATOH1, AXDND1, B2M, B3GNT8, BCO1, BHLHE40, BIRC3, BMX, BNIP5, BNIPL, BRD2, BST2, BTBD7, C10orf143, C10orf71, C17orf107, C2CD4A, C4B, C9orf43, CA3, CACNA1E, CACNG3, CALCB, CALCR, CALHM4, CARS1, CC2D2B, CCBE1, CCDC102B, CCDC154, CCL2, CCL20, CCL5, CCL7, CCN2, CD163L1, CD37, CD7, CD70, CDC42EP2, CDH13, CDH4, CDKN1C, CDYL2, CFAP58, CFP, CGA, CHODL, CHRNA10, CHST13, CHST2, CIROZ, CLCN1, CLDN14, CLDN9, CLEC12B, CLEC1A, CLEC2B, CLEC4C, CMPK2, CNGB3, CNTF, COL10A1, COL11A1, COL22A1, CP, CPA4, CR1, CRYBB2, CSAG1, CSAG2, CSAG3, CSKMT, CTSS, CUL4B, CXCL10, CXCL11, CXCL8, CXCR4, CYP2F1, CYP7A1, CYSLTR1, CYSRT1, DCDC2C, DDIT3, DDIT4, DDO, DDX28, DDX47, DDX60, DGCR8, DHX58, DLX3, DMRTA1, DNAH8, DNAI1, DNAI7, DNAJB1, DNER, DOCK10, DOLK, DPEP2, DPY19L2, DUSP1, EBI3, EGFL6, EGR1, EID3, ELF3, ELMO3, ENKUR, ENTHD1, EOLA1, EPHA10, EPX, ERAP2, ERICH3, ETV4, EVI2B, EXO5, EXTL1, FABP7, FADD, FAM107A, FAM151A, FAM186B, FAM78B, FAT2, FBXW10, FCRL3, FDXACB1, FGF21, FICD, FIGNL2, FLG, FLRT3, FMO3, FMOD, FOXB2, FOXE3, FOXH1, FRMD1, FRMPD4, FRZB, FUT1, FUT3, G0S2, GABRQ, GABRR3, GALNT9, GBP1, GBP4, GBP5, GFRA2, GNB3, GOLGA7B, GPBAR1, GPER1, GPNMB, GPR12, GPR132, GPR3, GPR50, GPR52, GPR75, GPRC5D, GSC2, H1-0, H1-2, H1-3, H1-4, H2AC11, H2AC13, H2AC18, H2AC19, H2AC25, H2AC6, H2AP, H2BC11, H2BC12, H2BC17, H2BC18, H2BC21, H2BC26, H2BC5, H3C1, H3C10, H3C14, H3C2, H4C12, H4C14, H4C15, H4C5, H4C9, HEPH, HERC5, HERPUD1, HESX1, HILPDA, HLA-DQA1, HOXD1, HPS6, HSH2D, HSPA2, HSPA5, HSPB9, ICAM1, IER3, IFI44, IFI44L, IFI6, IFIH1, IFIT1, IFIT1B, IFIT2, IFIT3, IFITM3, IFNB1, IFNL1, IFNL2, IFNL3, IGF2, IKZF1, IKZF3, IL15, IL32, IL33, IL34, IL36G, IL5, IL7R, INHBA, INKA1, INTS5, IQANK1, IQSEC3, IRAG2, ISG15, ISG20, ITGAM, JAM2, JUNB, KCNAB1, KCNK7, KCNK9, KCNV1, KIF25, KLB, KLF4, KLF6, KLHL6, KRT17, KRT80, LAMB3, LAMP5, LASP1NB, LAT, LCMT2, LCP1, LEFTY1, LEKR1, LFNG, LGALS2, LGR6, LHFPL1, LIF, LMNTD2, LRFN5, LRG1, LRMDA, LRRC70, LRRD1, LSP1, LUZP4, LYG2, LZTS1, M1AP, MADCAM1, MAGEA12, MAGEA2B, MAGEA3, MAGEL2, MAP1LC3C, MAP3K8, MARCOL, MATR3, MED18, MEIOB, MINDY4, MOV10L1, MROH6, MSRA, MT-ND6, MT2A, MTCL3, MTHFS, MTNR1A, MX1, MX2, MYBPHL, MYCBPAP, MYLK2, NAT1, NCOA5, NDE1, NDUFA7, NECAB1, NECTIN1, NEURL3, NFAM1, NFKB2, NFKBIA, NIPAL4, NKAIN4, NMI, NNMT, NOL4, NPY5R, NR5A1, NT5E, NTN3, NTRK3, NUAK2, NUTM1, NUTM2A, NWD2, OAS1, OAS2, OAS3, OASL, OLFML3, ONECUT3, OR51E2, OR8A1, OTUD1, PAK5, PARP10, PARP9, PATL2, PCSK2, PDE4C, PDE8B, PEX39, PGBD2, PI3, PIEZO2, PIK3R6, PLA2G4C, PLAAT4, PLCB2, PLEK, PLEKHG6, PLP2, PLXDC1, PLXNB3, PMAIP1, POF1B, PPDPFL, PPP1R15A, PPP1R15B, PPP1R1C, PSD2, PTCHD1, PTGER4, PTGS2, PTPRR, PTX3, PYGM, RAD51, RAD9B, RASGRF1, RASL11B, RBM12, RELB, RFX6, RGPD5, RHEBL1, RIGI, RIMBP3, RIMKLA, RND1, RNF17, RP1, RPRM, RSAD2, RXRG, S100A14, SAA2, SACK1H, SAMD9L, SCNN1A, SCRIB, SCX, SDC4, SELE, SGK1, SGPP2, SHC3, SHISA2, SHROOM2, SIK1, SKAP1, SLC16A12, SLC25A18, SLC25A34, SLC26A8, SLC28A3, SLC2A14, SLC2A3, SLC32A1, SLC35F3, SLITRK2, SMG8, SMIM10L2B, SMIM5, SMOC2, SNN, SNX15, SP100, SP110, SPAG17, SPATA4, SPINK7, SPMAP2, SPMAP2L, SPRN, SSTR2, ST18, ST8SIA2, STAB2, STAR, STC1, STEAP1B, STK32A, STKLD1, SYN1, SYNPO2, SYT14, TAL2, TAPBPL, TBC1D3D, TCAP, TCEAL7, TCIM, TDRD9, TEX36, TEX46, TFPI2, TFPT, TGM1, TLCD4-RWDD3, TLR3, TLR7, TMEM114, TMEM150B, TMEM178B, TMEM240, TMEM45A, TMEM52B, TMEM86B, TMIGD2, TMSB15B, TNC, TNFAIP3, TNFRSF10D, TNFRSF9, TNFSF15, TNFSF9, TOR4A, TP53TG3D, TP63, TRAF1, TRANK1, TREH, TRIM58, TRIM67, TRIML2, TRPC5OS, TRPM3, TSACC, TSC22D3, TSPAN19, TSPYL6, TTC16, TTC6, TTC9B, TTPA, UBE2L5, UCP3, UFSP1, UGT3A1, UNC13D, VCAM1, VGF, VNN1, VNN2, VPS18, WNT10A, WTAP, XAF1, ZC3H11D, ZFP36, ZIC1, ZIK1, ZNF155, ZNF20, ZNF347, ZNF365, ZNF385C, ZNF442, ZNF559-ZNF177, ZNF79, ZNF804B, ZPLD1, ZSCAN32
Column: KGMI_A_2599543_SM2374.xlsx-Table_S4-Unnamed_1

Genes (61): ACE2, ARL14, BIRC3, BRD2, C2CD4A, CD70, CSAG1, CSAG2, CSAG3, CXCR4, DNAJB1, EID3, ERAP2, FRMD1, FUT1, G0S2, GABRQ, GPR50, H1-0, IER3, IFI44, IFIH1, IFIT1, IFIT2, IFNB1, IKZF3, ISG20, KCNV1, KIF25, LIF, LRFN5, LRG1, LRRC70, MAGEA2B, MAGEA3, MAP3K8, NUAK2, OASL, PPP1R15B, PTGS2, PTX3, RELB, RIGI, RIMKLA, SDC4, SGPP2, SLC2A14, SLC2A3, SLITRK2, SSTR2, TCIM, TMEM178B, TNC, TNFAIP3, TNFRSF9, TNFSF9, TRAF1, TSC22D3, VCAM1, WTAP, ZFP36
Column: KGMI_A_2599543_SM2374.xlsx-Table_S5-Table_S5_The_overlapping_genes_significantly_changed_in_MeRIP-seq_and_mRNA-seq_analysis

Paper: PMC12710952
